Paper: PMC2600614
Gene lists read by software from the paper's tables and supplementary files (Rummagene). Names were converted to human gene symbols, whatever the organism studied; row order is not kept.

Column: pone.0003943.s003.doc-0-Genesymbol
Caption: In addition, Tables S2 and **S3**  List of 100 genes with lowest expression at any time point (Shake 2). Genome-scale analysis of G1-regulated genes. The identified genes are presented using their corresponding clone IDs. Gene names and accession numbers displayed in all tables were generated from the SMD online analysis software (http://genome-www5.stanford.edu/), and accession numbers were further verified using the S.O.U.R.C.E online tool (http://genome-www5.stanford.edu/cgi-bin/source/sourceSearch). The full data is available online (http://www.ncbi.nlm.nih.gov/geo/query/acc.cgi?accGSE12473)(0.14 MB DOC)  Click here for additional data file
Genes (69): ADNP AKIP1 AKIRIN2 ANLN ARHGAP11B AXIN2 AXL BAHCC1 CASP3 CBX3 CCDC18 CCL2 CDC42BPA CDX2 CFI CIB2 CNTLN COBL COL8A2 CPA4 DLL1 EHMT1 ELAPOR1 GPNMB KDM4B KLHL28 LASP1 LIN7B LRCH4 LRRC61 MAP7D2 MIDEAS MITF MTX3 NAB1 NR4A3 OSBPL10 P2RY1 P3H1 PCP4L1 PGAM5 PGPEP1 PHYH PLCXD1 PLEKHB1 PNCK PPP1R3E RAD51C RAPGEF1 RBFOX2 RNF31 SAR1A SCAMP4 SLC6A19 SLTM SMARCC2 SNAPC3 SNN SPECC1 THRB TIMP2 TIMP4 TKT TTC9C TULP3 UBE2C YWHAZ ZC3H7B ZNF688

Column: pone.0003943.s002.doc-0-Gene_Symbol
Caption: In addition, **Tables S2**  List of 100 genes with highest expression at any time point (Shake 2). Genome-scale analysis of G1-regulated genes. The identified genes are presented using their corresponding clone IDs. Gene names and accession numbers displayed in all tables were generated from the SMD online analysis software (http://genome-www5.stanford.edu/), and accession numbers were further verified using the S.O.U.R.C.E online tool (http://genome-www5.stanford.edu/cgi-bin/source/sourceSearch). The full data is available online (http://www.ncbi.nlm.nih.gov/geo/query/acc.cgi?accGSE12473)(0.13 MB DOC)  Click here for additional data file
Genes (84): A2M AASDHPPT ACAP3 AKAP5 ANKH ANO2 AP4E1 ATF3 BMP2 BTBD3 C4B C6orf62 CASP2 CASP9 CCN1 CCN2 CD8A CDKN1A CHORDC1 CIB2 CLASP1 CLIC4 CYP1B1 DDX55 DPYSL5 EGR1 ELOA EPB41L5 FAM91A1 FBXL3 FOS GABPA GOLT1B GPS1 GRIP1 IER3 IRF2BP2 KBTBD2 KLF4 KRT17 MCM4 MFAP4 MRPL42 MTFR1 MUC15 MYADM NEDD9 OGT OLFM1 OXCT1 PAFAH1B2 PGM5 PHLDB2 PLXND1 PPP1CB PSG6 PTP4A1 PUDP RAB21 RBBP6 RCOR1 RHOB SDCBP SEC23A SGK1 SLC2A3 SLCO3A1 SOD2 SORBS2 SOWAHC SPINK13 TBC1D24 TBX3 TCIM TM4SF1 TMF1 TNPO1 TSC22D1 UACA USP10 USP4 VGLL4 VPS37A VPS50
